Paper: PMC12199765
Gene lists read by software from the paper's tables and supplementary files (Rummagene). Names were converted to human gene symbols, whatever the organism studied; row order is not kept.

Column: fcaf231.nxml-Table_1-Biolegend
Genes (13): CCR5 CD14 CD19 CD4 CD69 CD74 CD8A IL7R ITGAE KLRG1 PTPRC TNFRSF18 TNFRSF9
